Paper: PMC11739374
Gene lists read by software from the paper's tables and supplementary files (Rummagene). Names were converted to human gene symbols, whatever the organism studied; row order is not kept.

Column: 42003_2025_7474_MOESM3_ESM.xlsx-Table_1-Unnamed_6
Genes (100): U2SURP, UBE2R2, PPP4R3B, LAP3, CCND3, ZNF385A, RSBN1, MRPL41, B4GALT4, CORO1B, MAP1LC3B, SREK1IP1, SRSF3, RGS19, ELOB, PLEKHB2, VPS4B, CALM1, ATP6AP2, KRTCAP2, YPEL3, ZNG1E, JPT1, TMEM243, GTF3A, RPL9, LILRA5, MAX, FRG1, CCNH, CAPN2, POLR2I, VPS13C, EPC1, BNIP3L, SCO2, PRKAR2A, ITSN2, TMEM59, DCTN3, MORC3, TNKS2, OR6Y1, ARPC5L, CREB1, CNTNAP3B, RTN3, BANK1, PAX5, ITM2B, ESF1, HERPUD1, NDUFS8, CCDC186, EML4, FAM133B, TNFAIP8, HUWE1, PHACTR4, CTDNEP1, TXNIP, XRCC6, LEPROT, STAT3, SYNGR2, RSU1, AGTPBP1, CENPC, CIAO2B, POLR2G, UBR4, BORCS7, TSHZ2, TMEM156, AFF4, CCAR1, ARID4A, SETMAR, RPL8, ZNF578, ZEB2, ASAH1, UBE4A, MAP3K3, VDAC1, IL10RB, LILRB2, SEC11C, MS4A7, ZYG11B, TACC1, BLTP1, DOCK8, THEMIS2, LENG8, BCAP31, GUK1, HELZ, PLXNC1, IFI16

Column: 42003_2025_7474_MOESM3_ESM.xlsx-Table_1-Unnamed_7
Genes (104): PLEKHB2, CREB1, SEC11C, ASAH1, RSU1, AGTPBP1, SCO2, TACC1, OR6Y1, CCND3, MORC3, VDAC1, VPS28, PHACTR4, EPC1, CAPN2, LAP3, BNIP3L, RPL9, PPP4R3B, YPEL3, RTN3, UBR4, ELOB, RGS19, POLR2G, GTF3A, DCTN3, HELZ, BANK1, EIF3K, DOCK8, RPL8, SREK1IP1, POLR2I, TMEM59, BLTP1, SERPINA1, SYNGR2, PLXNC1, ZNG1E, ATP6AP2, MAX, STAT3, ZNF578, HERPUD1, TMEM156, EML4, TSHZ2, FAM133B, THEMIS2, CTDNEP1, CNTNAP3B, RPS9, LENG8, VPS4B, PRKAR2A, UBE2R2, CIAO2B, CCAR1, ZEB2, JPT1, TMEM243, ARID4A, PAX5, BORCS7, TNFAIP8, IL10RB, MAP3K3, MAP1LC3B, KRTCAP2, AFF4, XRCC6, SETMAR, VPS13C, CENPC, MS4A7, IFI16, HUWE1, CCDC186, ARPC5L, ESF1, ZYG11B, LILRB2, LILRA5, TNKS2, U2SURP, SRSF3, NDUFS8, MRPL41, CORO1B, CALM1, UBE4A, B4GALT4, ITSN2, RSBN1, CCNH, ITM2B, LEPROT, GUK1, TXNIP, ZNF385A, BCAP31, FRG1
